Source: Rummagene, which extracts columns of genes from supplementary tables. Genes are given as human symbols even where the study used another organism, and not in the table's order.

Genes (88): DDR1, ACTB, KITLG, FGFR2, SIRT1, DLL4, GATA3, ERBB2, B2M, NOTCH1, MAML1, SOX2, LIN28B, BMI1, SMO, PECAM1, ITGB1, JAK2, ABCB5, SAV1, KLF17, WEE1, HDAC1, WNT1, NOS2, NOTCH2, CXCL8, CD34, AXL, STAT3, ITGA2, FZD7, YAP1, PROM1, IKBKB, ALDH1A1, HPRT1, ITGA4, MUC1, TGFBR1, DKK1, MS4A1, LATS1, CHEK1, PTCH1, PLAUR, THY1, ZEB1, JAG1, SNAI1, ZEB2, POU5F1, CD38, CD44, ABCG2, ATM, BMP7, KLF4, KIT, FOXA2, PTPRC, CD24, TWIST2, ALCAM, RPLP0, NFKB1, GAPDH, PLAT, MYCN, DACH1, ATXN1, ID1, DNMT1, FLOT2, FOXP1, MYC, ETFA, ITGA6, EPCAM, TWIST1, MERTK, EGF, WWC1, GSK3B, LIN28A, DLL1, ENG, NANOG
Column: srep27878-s5.xls-Hoja1-Unnamed_3
Caption: Supplementary Data S1

Paper: PMC4904413
